Paper: PMC13660248
Source: Rummagene, which extracts columns of genes from supplementary tables. Genes are given as human symbols even where the study used another organism, and not in the table's order.

Column: v1.xml-Table_1-Gene
Genes (7): ITGB4, ITGA3, GAPDH, ITGA6, PLEC, ITGB1, LAMA3
